Paper: PMC10197824
Gene lists read by software from the paper's tables and supplementary files (Rummagene). Names were converted to human gene symbols, whatever the organism studied; row order is not kept.

Column: 13046_2023_2684_MOESM3_ESM.xlsx-Sheet1-Unnamed_1
Caption: SNAI3-AS1 in the Ago2 antibody group compared to the IgG control group (Supplementary Fig. **8**)  Additional file 3: Supplementary Table 8. Mass spectrometry to identify SNAI3-AS1 binding proteins
Genes (399): ACACA, ACACB, ACADVL, ACLY, ACTA1, ACTG1, ACTN1, ACTN4, ACTR1A, AHNAK, AHNAK2, AKR1A1, AKR1B1, ALDOA, ALYREF, ANXA1, ANXA2, ANXA5, ARF4, ARHGEF2, ARL1, ARPC3, ATOX1, ATP1B3, ATP5F1A, ATP5F1B, ATP5F1C, ATP5MF-PTCD1, ATP5MG, ATP5PD, ATP5PO, ATP6V1A, B2M, BAG2, BASP1, BCAP31, BZW1, CACNA2D4, CAD, CALD1, CALM3, CALR, CALU, CAMK2D, CANX, CAV1, CAVIN1, CAVIN3, CCT2, CCT3, CCT5, CCT6A, CCT6B, CCT8, CD151, CD44, CFAP157, CFL1, CKAP4, CLTA, CLTC, CMYA5, CNGB3, COMT, COX4I1, COXFA4, CSTB, CTSD, CTTN, CYB5B, DARS1, DCD, DCTN2, DDOST, DDX1, DDX39A, DDX3X, DDX5, DNAJA1, DNAJA2, DNAJB12, DPM1, DPYSL2, DSC1, DYNC1H1, DYNLRB1, DYTN, EBP, EEF1B2, EEF1D, EEF1G, EEF2, EHD1, EIF2S2, EIF3B, EIF3H, EIF4A1, EIF4B, EIF4H, EIF5A, EMD, ENO1, EPRS1, ERH, ETFA, EWSR1, FABP5, FAM3C, FARS2, FASN, FAU, FAXDC2, FDFT1, FHL2, FLNA, FLNC, FTH1, FUS, GAP43, GAPDH, GLS, GNB1, GSPT1, GSTK1, GSTP1, H1-6, H2AZ2, H2BC13, H3-3B, H4C1, HBA1, HBB, HLA-A, HLTF, HM13, HMGN2, HNRNPA0, HNRNPA1, HNRNPA2B1, HNRNPA3, HNRNPC, HNRNPD, HNRNPF, HNRNPH1, HNRNPK, HNRNPM, HPCAL1, HSD17B12, HSP90AA1, HSP90AB1, HSP90B1, HSPA5, HSPA6, HSPA8, HSPA9, HSPB1, HSPD1, HSPE1, IFIT1B, IMPDH2, INPPL1, IPO7, IST1, ITGA3, ITGB1, ITGB6, KHSRP, KNG1, KPNB1, KTN1, LAMP1, LASP1, LDHA, LDHB, LGALS1, LGALS3, LMNA, LRRC59, MAP1A, MAP1B, MAP1LC3B, MARCKS, MCCC1, MCCC2, MDH2, MGST1, MIF, MRPL40, MSN, MUC19, MVP, MYH9, MYL12A, MYL6, NACA, NAP1L4, NIBAN2, NME1, NPM1, NUCLEOLIN, NUDC, NUDT21, OCIAD2, P4HB, PARK7, PC, PCBP1, PCBP2, PCCA, PCCB, PCMT1, PDE8B, PDIA6, PDLIM1, PDLIM5, PFKP, PFN1, PGAM2, PGK1, PGRMC2, PHB1, PHB2, PHGDH, PKM, PLIN3, PPIA, PPP2R1A, PRDX1, PRKDC, PRSS3, PSMC3, PSMC5, PSMD1, PSME1, PTMA, PTMS, RAB11B, RAB14, RAB1A, RAB29, RAB5C, RAB6B, RAB7A, RACK1, RAN, RAP1B, RAP2B, RBMS1, RBMX, RCN2, RHEB, RHOB, RHOC, RPA1, RPA2, RPA3, RPL10, RPL10A, RPL11, RPL12, RPL13, RPL13A, RPL14, RPL15, RPL17, RPL18A, RPL19, RPL22L1, RPL23, RPL28, RPL29, RPL3, RPL30, RPL38, RPL4, RPL6, RPL7, RPL7A, RPL8, RPLP0, RPLP1, RPLP2, RPN1, RPN2, RPS10, RPS13, RPS14, RPS15A, RPS17, RPS18, RPS19, RPS2, RPS23, RPS25, RPS26, RPS27L, RPS28, RPS29, RPS3, RPS3A, RPS4X, RPS5, RPS6, RPS7, RPS9, RPSA, RRAS2, RRBP1, RTCB, RTN3, RTN4, RTRAF, RUVBL1, RUVBL2, S100A10, S100A11, S100A13, S100A16, S100A6, S100A9, SAR1A, SEC22B, SEC61A1, SEC61B, SEC61G, SERBP1, SERPINH1, SET, SF3A2, SF3B2, SF3B4, SFXN1, SH3BGRL3, SHROOM3, SLC1A5, SLC25A13, SLC25A3, SLC25A5, SLIRP, SND1, SNRPB2, SNRPG, SOD1, SRP14, SRSF1, SRSF2, SRSF3, SSBP1, SSR1, SSR3, SSR4, STARD3, STIP1, STMN1, STT3A, SUB1, SURF4, SYNCRIP, TAGLN2, TCP1, TECR, TKT, TLN1, TMED9, TMEM263, TNPO1, TOMM34, TP53BP1, TPD52L2, TPI1, TPM3, TPT1, TRIM28, TUBA1A, TUBA1B, TUBA4A, TUBB, TUBB3, TUBB4A, TUBB4B, TUBB6, TUFM, TXN, UBA6, UBC, UCHL1, UQCRB, USP32, VAT1, VCL, VIM, XPO1, YBX1, YWHAB, YWHAE, YWHAG, YWHAQ, YWHAZ, ZNF236

Column: 13046_2023_2684_MOESM2_ESM.xlsx-TCGA-Supplementary_Table_7_Correlation_between_SNAI3-AS1_and_ferropotsis_related_genes_in_TCGA_and_CGGA693_databases
Caption: genes (Nrf2, NGB, and SLC2A6) were correlated with SNAI3-AS1 (Fig. 4A and Supplementary Table **7**)  Additional file 2: Supplementary Table 7. Correlation between SNAI3-AS1 and ferropotsis related genes in TCGA and CGGA693 databases
Genes (100): ACSF2, AGPAT3, ALB, ALOX12, ALOX15, ALOX5, ANGPTL7, ARRDC3, ASNS, ATF3, ATF4, ATP5MC3, ATP6V1G2, AURKA, BNIP3, CAPG, CBR1, CBS, CEBPG, CXCL2, DDIT3, DDIT4, DRD4, DRD5, DUSP1, EIF2AK4, EIF2S1, ELAVL1, FTH1, FTL, GABPB1, GDF15, GPT2, GPX2, GPX4, HAMP, HBA1, HERPUD1, HIC1, HMGB1, HMOX1, HNF4A, HSD17B11, IL33, IL6, IREB2, JDP2, KLHL24, LRRFIP1, LURAP1L, MAFG, MAP3K5, MAPK14, MMP13, MT3, NCF2, NGB, NNMT, NOS2, OXSR1, PCK2, PLIN4, PRDX1, PSAT1, RELA, RGS4, RIPK1, RPL8, RRM2, SELENOS, SESN2, SETD1B, SLC1A4, SLC2A1, SLC2A12, SLC2A14, SLC2A3, SLC2A6, SLC2A8, SLC3A2, SLC7A11, SLC7A5, SP1, SRXN1, STEAP3, STMN1, TF, TFAP2C, TFRC, TRIB3, TSC22D3, TUBE1, TXNIP, TXNRD1, UBC, VEGFA, VLDLR, YWHAE, ZFP69B, ZNF419

Column: 13046_2023_2684_MOESM2_ESM.xlsx-CGGA693-Gene
Genes (98): ACSF2, AGPAT3, ALB, ALOX15, ALOX5, ARRDC3, ASNS, ATF3, ATF4, ATP5MC3, ATP6V1G2, AURKA, BNIP3, CAPG, CBR1, CBS, CEBPG, CXCL2, DDIT3, DDIT4, DRD4, DRD5, DUSP1, EIF2AK4, EIF2S1, ELAVL1, FTH1, FTL, GABPB1, GDF15, GPT2, GPX2, GPX4, HAMP, HBA1, HERPUD1, HIC1, HMGB1, HMOX1, HNF4A, HSD17B11, IL33, IL6, IREB2, JDP2, KLHL24, LRRFIP1, LURAP1L, MAFG, MAP3K5, MAPK14, MT3, NCF2, NGB, NNMT, NOS2, OXSR1, PCK2, PLIN4, PRDX1, PSAT1, RELA, RGS4, RIPK1, RPL8, RRM2, SELENOS, SESN2, SETD1B, SLC1A4, SLC2A1, SLC2A12, SLC2A14, SLC2A3, SLC2A6, SLC2A8, SLC3A2, SLC7A11, SLC7A5, SP1, SRXN1, STEAP3, STMN1, TF, TFAP2C, TFRC, TRIB3, TSC22D3, TUBE1, TXNIP, TXNRD1, UBC, VEGFA, VLDLR, XBP1, YWHAE, ZFP69B, ZNF419
